Paper: PMC9062105
Source: Rummagene, which extracts columns of genes from supplementary tables. Genes are given as human symbols even where the study used another organism, and not in the table's order.

Column: Table1.XLSX-Sheet1-Unnamed_16
Caption: Click here for additional data file
Genes (9): E2F1 MITF OTX2 PAX6 RPE65 SIX6 SOX2 TYR VSX2

Column: Table3.XLSX-Master-Unnamed_1
Caption: Click here for additional data file
Genes (96): ACP5 ACVR1C ALDH1A3 ANKDD1B APOF ARPP21 BAALC BNC1 BNC2 C7orf57 CACNG3 CAMKV CHADL CHRNA2 CLCA2 CNGA3 CTXN1 CYP11A1 CYP26C1 DIRAS1 DIRAS2 DMBX1 DMP1 DOCK2 EGR4 ELOVL3 FAM163B FGFBP2 GALNT15 GBX2 GCH1 GJB6 GLIS1 GM2A GNB3 HAS2 HK2 IL13RA1 INHBB KCNG2 KCNG4 KCNIP4 KLHDC7A KRT14 KRT17 LRFN5 LRIT1 LRIT2 LRTM1 MLKL MLPH NHSL3 NOTUM NPM3 NPPC NPY5R P4HA3 PADI1 PDE1B PDE6H PDZK1IP1 PGA5 PHF24 PPL RFESD RGS11 RIPPLY3 RPL3L SCARA5 SDSL SEMA3E SGIP1 SHISA3 SHOX SLC10A4 SLC35F3 SLC38A8 SLC4A1 SNX22 SP5 SPDEF SPON1 STRA6 SYNC SYT12 TAGLN TBX21 TENT5C TFAP2E TINAG TMEM233 TMPRSS7 WFDC1 WFDC2 WIF1 WNT5A

Column: Table3.XLSX-Master-Unnamed_3
Caption: Click here for additional data file
Genes (341): AASS ABHD3 ABLIM2 ABLIM3 ACOT9 ACTL6B ADAMTS12 ADAMTS15 ADAMTS3 ADAMTSL1 ADGRA1 ADGRD2 ADGRF5 AIFM3 ALOX5 ALS2CL AMY2A ANKIB1 ANO5 AP1S2 APC2 AQP1 ARHGAP8 ARSH AS3MT ASB2 ATOH7 ATP9A AXL BAIAP2L1 BANK1 BCAS1 BHLHE22 BMP4 BMPER CA4 CABP4 CACNA2D1 CALHM5 CAP2 CAPN6 CAV1 CAV2 CAVIN1 CAVIN2 CBLN1 CBY2 CCDC122 CCM2L CD247 CD4 CD9 CDC42EP3 CDH8 CERS1 CHAC1 CHRDL1 CHRNA4 CKB CKMT1B CLBA1 CLEC3B CLYBL CNGA2 CNTN3 CNTN4 COL3A1 COL5A2 COL8A1 COL8A2 COLEC10 CPA6 CPAMD8 CRIM1 CRNN CSRP1 CYP1B1 DCN DENND5B DGKG DIPK1C DLL1 DMD DPEP1 DPF3 DRC3 DRD1 DSCAM DUSP26 EBF2 ECEL1 EDIL3 EFEMP1 EN2 ENDOD1 ENTREP1 EPS8 F8 FABP9 FAM81A FAT3 FEZF2 FGF19 FGF9 FILIP1 FMOD FN1 FNDC1 FOXN4 FOXS1 FRMD5 FXYD2 FZD7 GABRG3 GAL3ST1 GALC GAP43 GBE1 GCGR GDF11 GDF3 GFRA1 GJA4 GJA5 GLIS3 GLRB GLRX GPR37 GPR37L1 GRB10 GRIK1 GRIN2B GRM3 GSC GUCY1A1 HES5 HOXB2 HPCAL1 HPGDS HRH3 HSD17B3 ID4 IL15 INKA2 INPP5K INSRR IRAG1 ISL1 ITGA6 ITGA8 KCNC1 KCNE4 KCNK16 KCNK2 KCNMB1 KCNT1 KCTD16 KIF16B KIF5A KLF2 KLHL35 LAMA3 LAMA4 LHFPL5 LINGO1 LINGO3 LNX1 LOX LPL LRP1B LRRC3B LRRC4C LRRN2 LRRTM4 LYPD6B LYVE1 MAEL MALL MAOA MAP2 MASP1 MATN4 MC5R MCOLN2 MEF2B MGAT5B MIMS2 MOCOS MYBPC1 MYH11 MYL10 MYL4 MYLK MYOM2 NAALAD2 NAV3 NBEA NCAM1 NCAM2 NDNF NEBL NEFL NEFM NEU4 NEURL1B NEUROD1 NEUROD4 NEXN NFATC1 NHLH2 NKAIN2 NKAIN4 NLGN4Y NPAS3 NPTX2 NRGN NRTN OCM2 OLFM3 P4HA2 PCDH7 PDE1A PDE5A PEBP4 PGCKA1 PHYKPL PID1 PLAC8L1 PLAC9 PLCE1 PLEKHA2 PLXNB3 PMP22 PODN POU4F2 POU4F3 PPFIA2 PPM1H PPP1R9A PPP4R4 PRNP PTPRR PTPRZ1 PVALB RAP1GAP RASD2 RASL12 RBP1 RBP7 RBPJL RCSD1 RERGL RGR RGS16 RGS3 RHAG RHOBTB3 RHOC RIN2 RND2 RORB RUNX3 RUSC2 RXFP1 RXRG RYR3 SCGN SEMA5A SERPINB11 SERPINE3 SFN SFRP1 SH3GL3 SH3RF3 SHANK2 SLC1A6 SLC24A2 SLC2A12 SLC51A SLC6A12 SLC6A13 SLC7A10 SLCO1C1 SLITRK3 SMC1B SMOC1 SMOC2 SMYD1 SNCG SNTA1 SORBS2 SOX1 SOX2 SPOCK3 SSPN SSTR3 ST6GALNAC5 ST8SIA6 STMN3 STMN4 SYN3 TACR1 TACR2 TAGLN3 TBX18 TBX22 TCF15 TEKT5 TFPI2 TFRC TGFBR2 THBS2 TMC5 TMEM140 TMEM229B TMEM37 TMEM47 TMT1A TNFAIP2 TOGARAM2 TRABD2A TRAF3IP3 TRARG1 TRPA1 TRPC6 TSPAN15 TSPAN2 TTC29 UPB1 UROC1 UTS2R WFIKKN2 WNT10A ZIC3 ZIC5 ZNF366 ZNF469 ZNF488 ZNF750 ZNRF2 ZPLD1

Column: Table3.XLSX-Master-Unnamed_5
Caption: Click here for additional data file
Genes (309): ABCB10 ACAP1 ACKR3 ACKR4 ACKR5 ACOT11 ADAM11 ADAMTS18 ADRA2B ALCAM ALK ALLC ALPL ALX1 ALX4 ANKLE1 ANLN AQP9 ARHGAP15 ARHGAP28 ARHGEF39 ASIC4 ASPHD2 ATOH8 B4GALNT3 BHLHE40 BIRC5 BLVRA BRCA1 C1QTNF12 CABP7 CALR3 CARMIL2 CASR CBFA2T3 CBLN2 CBX2 CCBE1 CCN3 CCNE2 CD1B CDC20 CDC6 CDCA3 CDH7 CDK14 CDT1 CELF5 CENPH CENPK CENPO CFAP144 CFAP96 CFC1 CGAS CHAT CHEK1 CHTF8 CKS2 CLCF1 CLEC19A CLRN1 CLSPN CLVS1 CNMD CNN2 CNR1 CNTFR CRABP2 CREB3L3 CRYBA4 CRYGN CYP26A1 CYP7B1 CYTL1 DACT2 DCTD DDR2 DGUOK DHFR DLGAP3 DMRTA2 DNA2 DNAJC9 DOK3 DONSON DPYS DPYSL4 DSCC1 DTL E2F7 EFHD2 EMG1 EMILIN3 EMX2 EPB42 ERCC6L ESM1 ESYT3 ETV7 EXO1 EYA1 EYA2 FA2H FAAP24 FAM3D FANCB FANCC FANCF FANCG FANCI FECH FGF22 FHOD3 FIBCD1 FIGNL2 FJX1 FNDC10 FOXC1 FOXC2 FOXD2 GALR2 GATA2 GATM GDAP1L1 GDF2 GDF5 GDF6 GFI1B GFRA2 GINS1 GINS2 GJB2 GLP1R GMNN GMPR2 GPR142 GREM1 GREM2 GRM8 HACD4 HAPLN1 HAUS1 HAUS3 HAUS6 HBE1 HBZ HDC HPSE2 HSPA5 ID1 IRX1 IRX2 JCHAIN JPH1 KATNAL2 KCNA5 KCND2 KCNH5 KCNJ5 KCNJ6 KERA KIF25 KRT24 LGI3 LIN28A LIN28B LIX1 LMCD1 LMNA LMX1B LOXL4 LRRC2 LRRTM1 LRTM2 LSM5 LUM MAD2L1 MCM10 MCM2 MCM3 MCM5 MEGF11 MELK METRN MFSD2B MN1 MOXD1 MRAP2 MSC MSX2 MTERF2 MTHFD1L MTREX NCAPH2 NEIL3 NELL2 NGB NMB NME8 NMRK2 NOL6 NPR3 NPS NSDHL NUP155 ORC1 OSR1 PAPPA PAPPA2 PARPBP PAX7 PCDH9 PI15 PIF1 PITX2 PLD5 PLP1 PMAIP1 POLE PPP1R42 PRIMPOL PRRX1 PRRX2 PRTG PTCD2 PTGFR PTPN5 PYCR1 PYROXD2 RAB33A RASL11B RBFOX2 RBL1 RFC2 RFLNA RFWD3 RRM2 RSPO1 RSPO4 S100A1 SAPCD2 SAXO2 SBK1 SCUBE3 SDR42E2 SEMA3D SEPTIN12 SFRP5 SH2D4B SHCBP1 SHMT1 SIX1 SIX2 SKA3 SLBP SLC18A3 SLC22A16 SLC25A37 SLC2A10 SLC35F2 SLC39A8 SLC7A2 SLIT1 SMC2 SOST SP7 STX19 SUSD3 SUSD4 SV2C SYT2 TBX15 TDRD5 TEN1 TEX12 TFAP2A TFAP2B THBS4 TK1 TMEM132E TMEM154 TMEM164 TMEM82 TNFAIP6 TNS4 TP53I3 TP73 TPM4 TRAIP TRIM2 TRIM24 TRIM71 TRMT9B TSPO2 TTK TWIST1 TYW3 UHRF1 VEGFD VWCE WDR76 WDR90 WFIKKN1 WNT2B ZAR1 ZBTB32 ZDHHC22 ZRANB3

Column: Table3.XLSX-Master-Unnamed_7
Caption: Click here for additional data file
Genes (237): ABAT ABCA4 ABCG1 ACAN ACE ACSBG1 ACTC1 ADAMTS19 ADAMTS2 ADH1C ADIPOQ ADIPOR2 ADSS1 AGPAT3 AGTPBP1 AMOTL1 ANKEF1 ANKRD33B ANO2 APOB APOBEC2 AQP5 ARHGAP10 ASPN ATP11A ATP7B BDKRB2 BHLHE23 BMP3 BMP6 BPIFB2 BTBD17 C12orf75 C1QTNF7 C1orf115 CAPN13 CASQ2 CCDC112 CD28 CDH13 CDH17 CDH19 CDK15 CDO1 CEMIP CFAP100 CGN CLCN2 CLDN20 CMTM4 CNIH3 CNTN2 CNTN5 COBLL1 COMT CPEB4 CRACD CRYAB CSF1R CWH43 CYP2D6 CYTH3 CYTIP DCT DCX DEF6 DHRS9 DKK3 DRD4 DTNBP1 DVL1 ELOVL2 ENPEP ETNPPL FBLN1 FBN1 FBP2 FBXO30 FETUB FGA FGF8 FMN1 FNIP1 FYB1 FYCO1 GABRA1 GADL1 GAREM1 GASK1B GDF9 GDPD1 GLP2R GNAT3 GNS GPR143 GPR146 GPR157 GPRC5B GRID2IP GRIN2A GSTA4 GUCA2B HABP2 HMGCS2 HNF4A HOXB3 HTR2B IGSF11 IL16 IL1RAPL2 ITIH2 KCND3 KCNJ1 KCNK18 KCNQ1 KCNV1 KLF15 KLHL1 LEFTY1 LIFR LRFN2 LRP2BP LRRC58 LTBP1 MAB21L4 MADD MAL2 MAP6 MAP7 MC1R MEGF10 MITF MKX MME MYBPC3 MYOM1 MYRF NALCN NARF NDRG4 NFIA NHLH1 NHS NTN3 NUDT12 NUDT2 NXNL2 P2RY4 PAK5 PARD6B PAX3 PCK1 PCSK9 PDE10A PDE1C PIK3R5 PITPNM3 PLA2G15 PLBD1 PLXNA1 PLXNA4 PPM1L PRDM1 PRKAA2 PRKCD RAB27A RAB38 RAB3C RANBP3L RAPGEF4 RASGRP3 RBP3 RBP4 RDH5 REEP6 RLBP1 RNF157 RPP25 RTN4R SCARB1 SCG5 SCN2A SCN3A SDC4 SGCD SHISA9 SLC13A4 SLC16A2 SLC16A8 SLC1A3 SLC22A3 SLC26A1 SLC28A3 SLC38A11 SLC4A10 SLC6A4 SLC6A6 SLC7A5 SLCO1A2 SLCO1B3 SORCS2 SOX8 SP8 SPAG17 SPATA4 SPNS2 STYK1 SULF1 SYNGR1 SYT9 TASL TBC1D2 TBXAS1 TESK2 TF TLCD4 TMEM163 TMEM278 TMEM72 TNNI3K TRIM14 TSPAN10 TUBA8 TULP1 TUSC3 TYR TYRP1 UNC13B USH2A VAV3 VIT WEE2 WIPF3 WNT9A ZAR1L ZFAND5 ZPBP

Column: Table3.XLSX-Master-Unnamed_9
Caption: Click here for additional data file
Genes (388): ABCB1 ABCC4 ABL2 ADAM19 ADAM22 ADAM8 ADAMTS20 ADAMTS5 ADCY7 ADD2 ADGRG6 ADRA1D AFF4 AGO2 AGT AKAP11 AKAP6 AMPD3 ANGPT2 ANK2 ANKRD11 ANO1 ANXA2 APOH ARFGEF2 ARFGEF3 ARHGAP42 ARHGEF10 ARHGEF28 ARNT2 ASAP1 ASH1L ASIC1 ASTN2 ATF3 ATP8A1 ATXN1 B3GNT7 BACH1 BATF3 BBX BCAT1 BICDL1 BLTP1 BMPR2 BTBD7 C1R C1S C6orf58 CA10 CA13 CA5B CABP1 CACNA1C CACNA1H CACNB2 CALN1 CAMK1G CARF CBX6 CCL4 CCSER2 CD3E CD44 CD74 CD83 CDKN1A CEBPD CEP350 CERS6 CFD CHL1 CHRNB4 CLCN3 CLMN CLSTN2 CLVS2 CMPK2 CNNM2 CNTN1 COBL CORO2A COXFA4L3 CPEB2 CPNE8 CPS1 CRAMP1 CREB5 CSGALNACT2 CX3CL1 CXCL8 CYBB CYP17A1 DDAH1 DEGS2 DENND2D DENND4C DGKB DGKD DGKE DGKH DGKI DGKQ DHX58 DIAPH2 DIP2B DNAH1 DPEP2 DPP10 DPY19L3 DSCAML1 DTX3L DUSP16 DYDC2 EDA2R EDNRB EGF EGFR ELF3 ELK4 ENPP3 ENTPD3 EPHX4 ERAP1 ERBB3 ERBB4 ERC1 ESRRG ETNK1 F2RL1 FAM13C FAM219A FAM237A FBXO2 FGD4 FGF13 FGF16 FGL1 FGL2 FNDC5 FOXJ1 FOXN3 FRMD4B FRS2 FST G0S2 GAB3 GABRA4 GALNT16 GALNT7 GALNT9 GAN GAS7 GCNT4 GFOD1 GPATCH2L GPR158 GRIA1 HGF HHLA2 HIVEP2 HMBOX1 HOOK1 HOOK3 HOXA4 HTRA1 IFIH1 IFIT5 IKBKE IL18RAP IL1R1 IL20RA ILDR2 INO80D IQSEC1 IRF1 ITGA2 ITGAV ITIH5 ITPRIP KAT6B KBTBD11 KCNC4 KCNK10 KCNQ3 KCNS1 KCTD12 KLF12 KMT2C KRT23 LAMA5 LECT2 LPP LRAT LRP1 LRP2 LRP6 LRRC15 LYG2 MACC1 MAP3K9 MAP7D2 MATN2 MET MFGE8 MGA MGP MICAL2 MIDEAS MMP9 MOV10 MST1R MT3 MUSK MX1 MYBPHL MYH15 MYO5A NAALADL2 NAV2 NBEAL1 NCOA2 NDRG1 NECAB2 NELL1 NEXMIF NF1 NFATC2 NINJ2 NLRC5 NOX4 NPAS2 NRCAM NRXN3 NSG2 NTM NTN4 OASL OPRM1 PAG1 PAM PANK3 PARP9 PCDH17 PCGF5 PCSK1 PDXK PDZD2 PEAK1 PGAP1 PGAP6 PGBD5 PHC3 PIKFYVE PKD1 PLA2G4F PLA2R1 PLCB1 PLEKHN1 PLEKHS1 PLIN2 PLPP4 PLPPR5 POSTN POU2F1 PPARGC1A PPEF1 PPM1E PPP3CA PRKCA PRLHR PROX1 PRSS23 PTBP3 PTN PTPN14 PTPN3 PTPRN2 PTPRO PTPRT RAB11FIP2 RAP1GAP2 RASD1 RASGRF1 RASSF10 RCAN1 RFX3 RHOJ RHOV RIMS2 RIMS4 RNF213 RO60 RSAD2 RTN1 RUNX1 S100A12 S100A6 SALL3 SAMD8 SCG2 SCUBE2 SECISBP2L SEMA3A SEMA3C SGPP1 SH3BGRL2 SHISAL2A SIX6 SLC1A1 SLC1A2 SLC22A15 SLC22A5 SLC22A7 SLC25A47 SLC25A48 SLC2A11 SLC30A10 SLC37A2 SLC45A4 SLC5A1 SLC5A7 SLC6A17 SLC8A3 SLC9A2 SLK SOSTDC1 SOWAHC SPOCK1 SQSTM1 SSTR1 ST3GAL1 ST6GAL2 ST6GALNAC2 STEAP4 STXBP5L SVEP1 SYNE2 SYNE3 TAFA2 TANC2 TAPBPL TCIRG1 TEAD1 TEC TENT5A TGM2 THRB THSD7B TLR3 TMEM125 TMEM158 TNFAIP3 TNFRSF18 TNFSF15 TNR TNRC6B TOM1L1 TP63 TRANK1 TRAPPC9 TRHDE TRIB1 TRPC4 TRPS1 TSPAN8 TTC9 UGT8 USP12 USP53 VANGL1 VGLL3 VIPR1 VNN1 VPS13C VRTN WDFY3 ZBTB21 ZBTB37 ZBTB44 ZC2HC1A ZC3H12C ZDHHC15 ZNF385B ZNF804A ZNF804B ZNFX1 ZZEF1

Column: Table3.XLSX-Master-Unnamed_11
Caption: Click here for additional data file
Genes (335): AANAT ABCA1 ABCC9 ABHD2 ACBD7 ACER3 ACSL5 ACTA2 ACTG2 ADCY8 ADCYAP1 ADRB2 ADTRP AGBL1 AGTR1 AKAP19 AKR1B10 ALB ALDOB AMER2 AMY1A APLP2 APOA1 APOC3 APOD AQP11 ARHGEF3 ARHGEF4 ARID5A ARSB ARSJ ARSK B3GALT2 B3GAT2 BACH2 BAHD1 BCO1 BEST1 BICD1 BMF BOK BTBD8 C7 C8B C8G CA8 CASZ1 CBX7 CCDC85C CCKAR CCL19 CD180 CD36 CDH4 CDHR1 CDK19 CFAP70 CHGA CHRNA7 CILP CLDN2 CLIC3 CLIP4 CNTF COCH COL6A2 COLEC11 CPB1 CPE CPEB3 CPLX3 CPNE3 CPNE7 CPQ CPT1A CREBRF CREG1 CRISPLD1 CRYAA CSMD1 CSRP3 CTSD CTSK CTSV CTTNBP2 CYP3A4 DAB1 DDHD1 DIO2 DLEC1 DLK1 DMRT3 DOK6 DPP4 DUSP1 DUSP5 EDN2 EGFL6 EGFLAM ELFN1 ENPP6 ENTPD1 EPAS1 ERRFI1 ETV5 FABP2 FAM181B FAM222A FBXO32 FBXO8 FGF1 FGF18 FGF2 FGG FHIP1A FN3K FRY FYB2 GABRG1 GABRG2 GABRP GALNT14 GCNT2 GLUL GNAT2 GNAZ GNGT2 GPER1 GPNMB GPR137B GSG1L2 GUCY2C GULP1 H2AJ HEBP2 HEPH HEXB HNMT HSD17B2 HSPB8 HTR2C IGFBP5 IGFBP7 IL13RA2 IL2RB ILDR1 IMPG2 INA ITGA2B ITGA7 ITGB8 JADE2 KCNA3 KCNB1 KCNF1 KCNG1 KCNIP1 KCNIP2 KCNJ13 KCNN2 KCNQ2 KDM1B KLF7 KLHL32 KNG1 LLGL2 LRP8 LRRC7 LRRC73 LRRC8A LRRN3 LRRTM2 LTBP2 LZTS3 MAF MAP1A MARCHF1 MARCHF3 MAT1A MBP MDGA1 MGAT5 MGLL MINAR1 MIP MPZL2 MT4 MTUS1 MXRA8 MYH7B MYLIP MYO1E MYO3A MYO3B MYO7A NAPEPLD NCKAP5 NDFIP1 NEDD9 NFIB NGF NIM1K NMNAT3 NMU NOG NQO1 NT5DC3 NTRK3 NXNL1 NYAP2 OLFML2B OLIG2 OPCML OSBPL2 OSTM1 P2RX7 PALMD PAPLN PAPSS2 PCARE PCDH15 PCMTD1 PDE9A PDK2 PDK4 PIANP PIK3C2G PIK3R1 PIP5K1B PKIB PKN2 PLAU PLCH2 PLCL1 PLEKHG7 PLK2 PLTP PLXDC2 PMEL PNPLA2 POU6F1 PPDPF PRCP PRDM8 PRIMA1 PRLR PSAP PSPH PTGDS PTPRQ PTPRU PTTG1IP QPRT R3HDML RAPH1 RASSF8 RASSF9 RAX2 RBM11 RD3 RELN RERG RET RETREG1 RGS1 RGS4 RGS5 RIMS3 RORA RPS6KC1 SACS SEMA6D SERPIND1 SERPINF2 SESN3 SEZ6 SFMBT2 SHISAL1 SLC15A2 SLC16A12 SLC16A3 SLC1A7 SLC29A4 SLC30A2 SLC39A12 SLC45A3 SLC4A5 SLC4A7 SLC67A1 SLC7A14 SLCO4A1 SLITRK2 SMPD3 SOD3 SPIRE2 ST6GAL1 STBD1 STC1 STMN2 STS SULT1B1 SUPT7L SYNDIG1L SYNGR3 TAFA1 TBX5 THBS1 THSD4 TIFA TLL2 TNFRSF11B TNFRSF25 TNFSF11 TNFSF13B TNIP3 TNNT3 TOX2 TP53INP2 TPPP3 TRPV2 TTR ULK1 UNC119 UNC80 UPP2 VIL1 VSNL1 VSX1 VWA1 VWC2 VWF YIPF4 YPEL1 ZIC2 ZNF536
